Paper: PMC9671931
Source: Rummagene, which extracts columns of genes from supplementary tables. Genes are given as human symbols even where the study used another organism, and not in the table's order.

Column: fped-10-1005879.nxml--Genetic_disorders
Caption: two genetic variants of unknown diagnostic significance (e.g., ATP11C and ABCB11) in 2 patients (**Table 2**)  The 23 patients for whom BA was ruled out intraoperativelyABCC2SLC25A13NOTCH2JAG1CYP7B1ATP11CABCB11Trisomy 21NONI
Genes (7): ABCB11 ABCC2 ATP11C CYP7B1 JAG1 NOTCH2 SLC25A13
